Gene lists read by software from the paper's tables and supplementary files (Rummagene). Names were converted to human gene symbols, whatever the organism studied; row order is not kept.

Genes (37): APOBEC3G, ARPC5L, CCL4, CCL4L2, CCL5, CD81, CD8A, CD8B, CMC1, CRTAM, CST7, CTSW, CXCR4, DTHD1, DUSP2, EOMES, GIMAP7, GZMA, GZMB, GZMH, GZMK, GZMM, HCST, IFNG, ITGB2, KLRG1, LITAF, LYAR, LYST, NKG7, PTPRC, S100A10, SAMD3, SH2D1A, TNFSF9, TUBA4A, ZEB2
Column: 41590_2023_1633_MOESM4_ESM.xlsx-Sup_Table_6-Supplementary_Table_6_Customised_gene_signatures_for_T_cell_phenotypes
Caption: For our ‘lifespan’ cohort, we recruited healthy HLA-A*02:0**1**  Supplementary Tables 2–6

Genes (28): APOBEC3C, B2M, BLNK, CCL3, CCL4, CCL5, CD8A, CD8B, CSF1, CST7, FASLG, GNLY, GZMA, GZMB, GZMH, GZMK, HLA-C, IFNG, ITGAM, KLRF1, KLRG1, KLRK1, LYST, NKG7, PRF1, TGFB1, TNF, ZEB2
Column: 41590_2023_1633_MOESM4_ESM.xlsx-Sup_Table_6-Unnamed_1
Caption: For our ‘lifespan’ cohort, we recruited healthy HLA-A*02:0**1**  Supplementary Tables 2–6

Genes (204): AAK1, ABCD2, ABCF1, ABCF3, ABT1, ACADVL, ACTR1B, AHCTF1, AHNAK, AIRE, ALKBH4, AMBRA1, ANAPC2, APBA3, ARAF, ARHGEF1, ARHGEF5, ASB6, ASTE1, ATR, BCAS2, BIN2, BIN3, BLTP1, CCR9, CD160, CD2, CD300A, CD3D, CD3E, CD3G, CD40LG, CD5, CD6, CD8A, CD8B, CDC14A, CDC37, CDC42, CDC73, CDK10, CDKN2AIP, CEP250, CGRRF1, CHST12, CKLF, CNNM2, CNOT1, COG4, COL5A3, COPS6, CORO7, CREBZF, CROCC, CRTAM, CSNK1G2, CSTF2T, CTBP1, CTBS, CTDSP1, CTLA4, CTR9, CTSW, CX3CR1, CXCR3, CXCR6, CYTH4, DAXX, DCTN6, DDX18, DDX56, DEFB126, DHX16, DHX8, DIAPH1, DIDO1, DLEC1, DMWD, DNAI2, DNAJB1, DNAJC24, DPP8, DUSP8, DYNC1H1, DYNLT1, E4F1, ECPAS, EIF3A, ELAC2, ELK4, ELP1, ELP3, EMD, ERAL1, ERN1, ESS2, ESYT1, EWSR1, EXOC2, FASLG, FBXL8, FBXO3, FBXO31, FBXW4, FLT4, FXYD7, FYCO1, GALNT8, GCC1, GIMAP4, GIMAP6, GIPC1, GIPR, GIT1, GNLY, GOLGA1, GOLGA4, GOLGA7, GORASP2, GPI, GPKOW, GPR15, GPR171, GPR65, GPR68, GPSM3, GRAP2, GRM3, GSDMD, GTF3C1, GYG1, GZMA, GZMB, GZMH, GZMK, GZMM, H3C1, HAUS3, HBZ, HIVEP3, HLA-A, HLCS, HMGN4, HMGXB3, HMOX2, IBTK, ICOS, IDE, IDH3B, IFNG, IKZF3, IL10RA, IL12RB1, IL18RAP, IL2RB, IL5RA, IMP3, INPP5E, IRF3, ITGAL, ITGB7, ITIH4, ITK, JMJD6, JTB, KBTBD4, KIF22, KLHDC4, KLHL11, KLRB1, KLRD1, KLRG1, KRI1, KRT1, LAG3, LAIR2, LIPT1, LTA, LTB4R2, MAPKAPK5, MORC2, MRFAP1L1, NOP53, OPTN, PGK1, PLCG1, PRKG2, PSMC5, RABGGTA, RIC8A, RNF167, SACM1L, SBF1, SF3B2, SLAMF1, TBCC, TBCD, TNFRSF4, USP47, WASHC5, ZFYVE9, ZNF354A, ZNF394, ZNF549
Column: 41590_2023_1633_MOESM4_ESM.xlsx-Sup_Table_6-Unnamed_2
Caption: For our ‘lifespan’ cohort, we recruited healthy HLA-A*02:0**1**  Supplementary Tables 2–6

Genes (92): AMBN, APOBEC3B, ATM, ATXN7, BCAS2, BLNK, BLTP1, BTNL8, BUD31, C19orf53, CA14, CALY, CAMK4, CCDC87, CCR7, CCR8, CD248, CD8A, CD8B, CDK5RAP1, CGRRF1, CILP, COX4I1, COXFA4, CRTAM, CWF19L1, DDX24, EEF1A1, EEF1D, EEIG1, FKBP5, FXYD7, GDAP2, GJB4, GPR15, GPR155, GPR52, H3C1, H4C6, HAUS3, HIGD2A, HTR1B, IL21R, IL7R, JMJD6, JOSD1, KERA, KRT1, LEF1, LIN28A, LRRN3, LUZP4, MAN1C1, MED31, MOGAT2, MS4A5, MYL1, NDUFA1, NDUFS5, NELL2, NGDN, NKTR, OMG, PCIF1, PIK3IP1, PPP1R2, PSG11, RFX2, RNF7, RNMT, RPP38, RRH, RRP8, SELL, SETD2, SKI, SLC17A4, SLC35E1, SMCP, SMR3B, SON, SORL1, SS18L2, TCF7, TNKS2, TPP2, TREM1, TSC22D3, UBA52, USP36, ZNF208, ZNHIT3
Column: 41590_2023_1633_MOESM4_ESM.xlsx-Sup_Table_6-Unnamed_3
Caption: For our ‘lifespan’ cohort, we recruited healthy HLA-A*02:0**1**  Supplementary Tables 2–6

Paper: PMC10602853
